Source: Rummagene, which extracts columns of genes from supplementary tables. Genes are given as human symbols even where the study used another organism, and not in the table's order.

Genes (6): MUC1, PSCA, CD70, ERBB2, MSLN, PROM1
Column: fonc-09-00056.nxml--Target_antigen
Caption: of MSLN-CAR T cells engineered by traditional viral transduction methods have also been initiated (**Table 1**)  Clinical trials involving CAR-based immunotherapy in pancreatic cancer from www.clinicaltrials.govMSLNMSLN, PSCA, CEA, HER2, MUC1, EGFRvIII and other targetsCEAPSCACD70MUC1HER2EpCAMClaudin 18.2CD133

Paper: PMC6379296
